Paper: PMC7094650
Source: Rummagene, which extracts columns of genes from supplementary tables. Genes are given as human symbols even where the study used another organism, and not in the table's order.

Column: main.nxml--Unnamed_0
Genes (12): CCL8 CXCL10 IL15 IL17A IL6 STAT1 STAT2 STAT3 TLR2 TLR4 TLR8 TLR9

Column: mmc2.xlsx-Tabelle1-Unnamed_0
Genes (18): CCL8 CXCL10 IL10 IL15 IL17A IL6 STAT1 STAT2 STAT3 TLR1 TLR2 TLR3 TLR4 TLR5 TLR6 TLR7 TLR8 TLR9
